Gene lists read by software from the paper's tables and supplementary files (Rummagene). Names were converted to human gene symbols, whatever the organism studied; row order is not kept.

Genes (105): AKAP12, ALDH18A1, ART3, ATP9A, B4GALT6, BANF1, BOD1, BRINP3, CALU, CAV1, CCND3, CDC34, CLIP2, CLIP3, CLU, CRMP1, CYP2U1, DAB1, DNAJB1, DPYSL3, DSEL, DYNLT3, ECHDC2, EPB41L1, EPOR, ERO1B, FGF18, GNPTAB, GPR180, GRAMD2B, GRB14, GRK5, H2AC6, HACE1, HSPA5, JPH1, KALRN, KATNAL1, KCNV1, KLHDC8B, KLHL13, KLHL9, KRAS, LDOC1, LMOD1, LONRF1, LRRC4B, MANEA, MAPK3, MBTPS1, ME1, MET, MEX3D, MFAP2, MLF1, MMD, MYH6, MYLK, MYOF, NRAS, OAT, OSBPL8, OXCT1, PDIA4, PGRMC1, PI4K2B, PJA2, PLEKHO1, PLIN2, PLPP1, PPIP5K2, PRKAR2B, PRKCI, PRSS35, PTGER3, PYGB, PYGO2, RASD2, RFK, RTN4RL1, SAMTOR, SEC24D, SEL1L, SELENOM, SEPTIN10, SMAP1, SMARCD2, SNCA, SOCS6, SORCS2, SPAST, STAG2, STX12, TCEA3, TMEM254, TMEM263, TMEM65, TNFRSF10D, TRPM7, TWF1, UNC119B, VIM, WDR1, ZDHHC14, ZMAT4
Column: jciinsight-9-161356-s009.pdf-0-Gene_Name

Genes (108): ACAP2, ACTG1, ANKMY2, ANP32E, ARL5B, BMP5, BRMS1L, CADPS2, CALR, CAMSAP2, CBR1, CIB2, CITED4, CLEC2D, CLYBL, CNN2, DHTKD1, DNAJC3, ELL2, ENHO, ENTPD6, ETV1, FAM114A1, FBXO44, GALNT11, GARNL3, GAS2L1, GCA, GJA3, GNB5, GOPC, GREB1L, GSE1, H3-3A, HADH, HAPLN3, HCN1, HID1, HSP90B1, IFT81, IL1RAP, INPP4A, ISOC1, KAZALD1, KBTBD8, KCNJ12, KHNYN, KIF3A, KLHL42, LACTB, LDAF1, LIPA, LMOD3, LRFN1, LRRC8B, MAP2K4, MBOAT2, MCRS1, MT1E, MTPN, MYO5A, NIN, NLGN2, NRBF2, NSMF, PABPC1L, PAQR7, PGM5, PIAS3, PIP4K2A, PKN2, PLEKHB1, PLPP5, PNPLA6, POSTN, PPM1J, PPP3CB, PRSS16, RAB39B, RBM3, RRBP1, RTL5, SCAF1, SCAMP1, SCRN1, SELENBP1, SEMA3A, SESN1, SGPP1, SKP2, SLC12A6, SLC24A3, SMCO1, SMYD2, SPHKAP, SPINT1, SSBP4, STK38, TADA3, TMEM14A, TMEM8B, TMX1, TOMM20, TRERF1, TRMT10A, TRUB1, VCAN, VIRMA
Column: jciinsight-9-161356-s009.pdf-1-ZHX1

Genes (101): ABRA, ABRAXAS1, AP3S2, ARFGAP3, ARFGEF1, ARL1, ATP6AP2, BCO2, BIVM, BMF, C11orf58, C12orf57, CA11, CADM1, CAMK2A, CAMK2G, CCT2, CDC50A, CDIN1, CEP126, CSMD1, CTDSP2, CYRIB, DCAF4, DCTN4, DDX18, DOCK4, DOK1, EARS2, EEIG2, EFHD1, EMB, ENPP4, EPDR1, ESRRG, FAM13B, FBXL22, FKBP10, GABPA, GPCPD1, GRWD1, HEATR5B, HNRNPA1, HSDL2, IGSF11, KBTBD4, KIF3C, KLHL15, LAMP2, LDAH, LRRC58, LZIC, MAP1B, MARCHF11, MBNL1, MBOAT1, MCCC2, ME2, MEX3C, MFSD6, MGAT3, MKRN1, MMAA, NF1, NLGN4X, PAPSS1, PER3, PGAP3, PPP1R3A, PRMT2, PTBP2, RIOK3, ROCK2, RPA1, RPRD1A, SBNO1, SEMA3C, SERP1, SLC2A4RG, SMIM10L2A, SORCS1, SPTLC2, ST6GALNAC3, STIM1, STIM2, SUSD2, SUZ12, SYNPO, TEX261, TM7SF3, TMEM87B, TNFRSF19, TOM1L1, TRMT61A, TUBA1A, USP45, VIPR2, ZFYVE19, ZNF117, ZNF524, ZNF561
Column: jciinsight-9-161356-s009.pdf-2-A2M

Genes (106): ABHD10, ABHD14B, ACOT1, ACOT2, ADM, AKAP11, AMZ2, ANKEF1, ANKRD13C, AP4M1, ARHGEF3, ATG12, BAX, BLMH, C2orf69, CARS2, CASQ2, CD276, CDK2AP2, CERS5, CHML, CKAP4, CNOT11, CNOT7, COPG2, CPEB2, CRIP2, CUL7, DNAJA1, DTWD1, EDEM1, EEA1, EHD4, EIF2AK4, FARP2, FUBP3, GATC, GPR183, GRPEL2, HLCS, HSD3B7, HSPA1B, ICA1L, ID1, JAK1, JRKL, KDM1B, KDM2B, KLHL5, KPNA3, LITAF, LSM14B, MACIR, MAGED1, MAP3K11, MAP3K12, MARCKSL1, MBOAT7, MINK1, MORC3, NAP1L2, NLN, PAQR3, PDCL3, PDSS2, PLP2, PNMA1, PPP1R9B, PRR36, PWWP3A, QSOX1, QTGAL, RAB33B, RAPGEFL1, RCN2, RXYLT1, SAMD8, SELENON, SERPINI1, SERTAD3, SLC25A24, SLC27A1, SLC2A3, SLC66A3, SMAD9, SNAPC2, SPACA6, SRSF12, SSX2IP, STX2, SUCLG2, SUSD1, SVBP, TCTA, TMEM38B, TSEN34, TUBB6, UBA6, UNC119, UTRN, VWA1, ZBTB46, ZFAND3, ZNF467, ZNF575, ZNHIT6
Column: jciinsight-9-161356-s009.pdf-3-MTUS2

Genes (106): ADD2, AJM1, ALDH5A1, APH1B, ARHGAP28, ARNT2, ASB4, ATP11C, ATP6V0E2, CAMKK2, CASP7, CDKN1A, CERCAM, CLPB, COQ7, CORO1B, CRK, CTBP2, DZIP1, EIF1AX, ELOVL5, F2R, FAM222A, FAM3C, FBXL3, FBXO17, FBXO41, FCHSD2, FMNL2, GCK, GJA1, GLCCI1, GOLIM4, GPR22, GPR61, GPR63, HINT3, IDS, IRF6, ITGB1BP2, IVD, KAT5, KLF2, LAPTM4A, LASP1, LATS2, LMBR1, MACROD2, MAGEE1, MFN1, MVP, MYADM, NAA50, NBPF15, NCBP2, NEIL2, NIPSNAP1, NLK, NR3C1, NRTN, NUDCD3, OGA, OGFRL1, PGM2, PGM3, PLAGL1, POGK, PRRT3, PTDSS1, RAB9B, RABEPK, RASA3, RASSF3, RBFOX2, RPGR, RPL15, RTL8A, RUFY3, SARDH, SCN2B, SEMA7A, SFRP2, SHD, SLC22A17, SLC25A22, SLC39A11, SP3, SUMF1, TEF, TGFB1I1, TMEM131L, TMEM150C, TMEM250, TOP1MT, TPD52, TTLL3, TUBB4A, TUT4, TWSG1, UBE2Q2, UNG, USP3, VMP1, ZFP36L1, ZNF91, ZRANB2
Column: jciinsight-9-161356-s009.pdf-4-CYB561D1

Genes (107): ADRB1, AGK, AHR, ANO10, ARL3, ATXN3, BDH1, C11orf68, CAMSAP1, CAPZA1, CEP170, CMBL, CPPED1, CTNNBIP1, CUL4A, CYP4V2, DCAF10, DRC4, EFHC2, ELF2, EML1, ENAH, ENTREP1, ERGIC1, EVC, FNBP4, FSD1, FXR2, FXYD6, FZD6, GCHFR, GFPT1, GNPNAT1, GOLM1, GSKIP, HNRNPA1L3, HSP90AA1, HSPA1A, IAH1, JADE3, JARID2, KLF16, LIG3, LONRF2, MANBAL, MAP1A, MIMS2, MTMR12, MVB12B, MXI1, NAB2, NEK7, NIPAL1, NME3, NPTN, NRIP1, NT5DC3, NTN4, OGG1, OLFML2A, PBX2, PEX11A, PHAX, PLBD2, PLEKHA5, PLS3, PMM1, PNMA8A, POLR1F, PPP1R3B, PPP3CA, PRKX, PROB1, RAVER2, RMI1, SEC22B, SEC61B, SH3BGRL2, SH3RF3, SLC25A29, SLC25A30, SLC25A6, SLC41A3, SMIM15, SOWAHC, SPG21, SSH1, STEAP2, STK35, SV2A, SVIP, TCP11L1, TENT4B, TFAM, TIGAR, TMED10, TMEM33, TMX3, TSLIG3C, UBE2R2, UBQLN1, WWP1, XPC, ZNF33A, ZNF532, ZNF846, ZNRF3
Column: jciinsight-9-161356-s009.pdf-5-HEIH

Genes (98): ABR, ACTB, ACTN3, ADCK2, ADSS2, ANOS1, ARHGDIA, ARL4A, ARMCX2, ASB10, ATOSB, B3GNT2, B4GALT2, BAIAP2L1, BCAS4, C17orf58, C8orf82, CACNA1G, CAD, CAPN5, CASP6, CDC23, CDC42, CELF5, CFL2, CIC, DECR2, DEGS1, DHFR2, DKK1, DLC1, DOCK1, ERCC1, FAH, FANCF, FBXO21, FXR1, GAR1, GATD1, GFY, GOLM2, H2AC25, HDAC1, JUP, KIAA0930, KNDC1, MAPK8IP3, MED22, MTF2, MTX3, MYO6, N4BP2L2, NDN, NEDD4, NEK10, NHERF2, NUDT2, NUP50, PABPC5, PCCB, PEX10, PHIP, PLPPR2, PPP2R1B, PRKAG1, PRPS2, RAB40B, RALGPS1, RASA1, REEP2, RIF1, RIMKLB, RIPOR2, RNF115, RPS6KA3, RTL8C, SENP6, SERPINH1, SHKBP1, SKI, SLC41A2, SLC8B1, SMUG1, SMURF2, SOX12, SPIN1, SPOP, SQLE, TAGLN, TBC1D32, TCAP, THNSL1, TMEM143, TOB2, VSTM2L, WBP4, XIAP, XRN2
Column: jciinsight-9-161356-s009.pdf-6-ASMTL

Genes (105): ABHD11, ABHD4, AKR7A2, ALG13, APBA2, ARMC9, ARPC1A, ARRDC1, ARSD, B4GALT5, BFAR, BTG2, BZW2, CACNB2, CECR2, CELF2, CFAP263, CRELD2, CROT, CRTAP, DAZAP1, DBNDD1, DDN, DDX10, DGKH, DHX34, DIAPH2, DNAJB5, DOT1L, DPP3, DPP9, ELOVL1, FAAP20, FBXL17, FGGY, FUCA1, GPR37, GSTM2, H2BC5, HOMER1, HPS3, HSPA13, HSPB3, INTS3, IRS2, KANSL3, KCNC3, KCTD7, KIF5B, KNOP1, LAD1, LPCAT4, MALT1, MBLAC2, MCRIP1, MICU1, MPND, MT1F, NFIC, NIPSNAP3B, NRAP, NRSN2, NTAQ1, NUDT3, OGT, PAN3, PARD6G, PCTP, PIR, PLCG2, PLCXD3, POFUT2, PRR16, PTMA, RAB10, RCBTB1, RNF168, RNPEP, RTCB, RTL8B, SAC3D1, SAMD11, SGK3, SIRPA, SLC68A1, SLC9B2, SNX7, SPATA24, SPIRE1, SPRED1, ST13, STK32C, TBKBP1, TBX2, TFE3, TLCD4, TMEM123, TMEM168, TNK2, TXNDC15, USP24, VEZT, ZDHHC18, ZNF514, ZNF622
Column: jciinsight-9-161356-s009.pdf-7-KCNJ8

Genes (103): ABCB9, ACO1, AKIRIN1, ANXA2, ARHGAP32, ASB15, BTAF1, BTBD8, C1orf115, CALM3, CAMK2D, CAPZA2, CCDC71L, CHMP1A, CITED2, CLEC2A, CLPX, COG3, COL16A1, COQ2, CXXC4, DCK, DDX21, DENND10, DHRS11, DOCK7, DYNLL2, ECI2, EDRF1, EIF3B, EIF5B, ERCC6L2, ERLIN1, EZH1, FLVCR2, FOXK1, FRA10AC1, GABBR1, GFPT2, GK5, GPR162, HABP4, HOMER2, HSPA4, INPPL1, IRX3, ITPRIPL2, JAM3, KCTD9, KDM4C, LSM2, LYSMD3, LZTS2, MAN2B2, MEA1, MEAK7, MICAL1, MRPS2, NCKAP1, NFIL3, NSMCE1, PARP11, PCDH17, PES1, PNMA8B, POLR1E, POLR3G, PON2, RABGGTB, REEP3, REPS2, REXO1, RFXAP, RHOC, ROR1, RSL24D1, SCAI, SCFD2, SEC61A1, SHTN1, SPR, STAU2, SUPT3H, SYCN, TAF15, TENT2, TMEM35A, TP53I3, TRAM1L1, TRAPPC2, TRIM28, TTC7B, UBTF, URI1, VAMP7, VASP, WDFY1, ZC2HC1A, ZFP69, ZNF449, ZNF579, ZNF771, ZYX
Column: jciinsight-9-161356-s009.pdf-8-AQP1

Genes (102): ABTB1, ADA, AHI1, AP1S1, AP4B1, ARCN1, AREG, ATXN7L3, BAIAP2, BRD7, C17orf100, C1GALT1, CAVIN1, CBX7, CCDC159, CHSY3, COL14A1, COPS7B, CPNE1, CPOX, DBP, DCAF6, DENR, DHRS7C, DOC2A, DORIP1, ELK3, FAM120AOS, FAM169A, FAM241B, FEZ1, FEZ2, GPATCH11, GPR27, GSPT2, GSTP1, GUCY1B1, HIF3A, HSPA4L, IFNAR1, IFT46, IL17RA, ILRUN, IMPACT, IQCB1, ISYNA1, JOSD2, KCTD18, KIZ, LRP8, MAGED2, MANSC1, MAP3K7, MAP4K2, MRPL45, MRPS27, MT2A, MTIF3, NBN, NMRAL1, NPEPPS, NRBP1, NUCLEOLIN, NUDT12, PABPC4L, PAK1, PBX1, PGM1, PLPPR3, PNISR, PNPLA4, PRKAR1A, PRPF38A, PRRC2C, PSMD12, PTER, PTH1R, QTMAN, RAB2B, RBMX, RRP7A, RYBP, SCART1, SERPINF1, SIAE, SLC30A2, SPACA9, SPATA6, SPIDR, SUPT20H, TADA2B, TAF2, TBCD, TMEM260, TMEM37, TSLIG3B, TSPYL4, ZCCHC2, ZFP69B, ZMAT1, ZNF33B, ZNF354A
Column: jciinsight-9-161356-s009.pdf-9-VRK2

Genes (106): ACSS3, ACTN4, ACTR3, ADGRL1, ANAPC15, ANGEL1, ANKRD36, ANKRD63, BASP1, C4B, CAMLG, CARMIL1, CLIC4, COG7, CPS1, CSNK1G3, CTDSPL, DHRS1, DRAM2, DRG2, EEF2, EPM2AIP1, ERBB2, EWSR1, FAR1, FEM1A, FSD2, GALNT18, GDF11, GLUD1, GNPDA1, H2AJ, HACD3, HDGFL2, HIBADH, HYKK, IARS2, IFT88, IL17RD, KCTD5, KXD1, MAN1A1, MARCHF2, MATCAP2, MCF2L, MEAF6, MID2, MOSPD3, MYORG, NBEAL2, NELFA, NES, NFKB1, NLE1, NOP10, OPHN1, PAICS, PCDHB14, PCDHB2, PCMTD2, PDCD7, PDIA3, PDZRN3, PEF1, PELI3, PHF19, POT1, PPP4R3A, PTPN13, PYGO1, RABL2B, RBMX2, RBPJ, RFC1, RIN2, RNF139, RPTOR, RTN4R, SALL2, SEC23B, SHROOM1, SLC35B3, SRD5A1, SRSF8, SSR2, STING1, STRBP, STT3A, STXBP1, TMED2, TMEM106B, TMEM117, TMEM177, TRPC1, UBA2, UBLCP1, UBQLN2, USP2, VWA5A, WDFY2, WDSUB1, XKR8, ZFTA, ZNF213, ZNF71, ZSCAN18
Column: jciinsight-9-161356-s009.pdf-10-STXBP3

Genes (103): AATF, ACSF2, ADAM19, ALDH9A1, ANO6, ARF5, ARF6, ARHGEF2, ASPNAT, BAG4, BBS10, BCAM, BCCIP, BCL9L, C17orf67, C3orf38, CA5B, CACNB3, CCDC47, CNP, COTL1, CPT2, CROCC, CWC15, CYP46A1, CYS1, DBI, ERLEC1, FBXO31, GAMT, GRAMD1B, GTF3C3, GYG2, H2BC12, HYI, IER2, IFT74, IKZF2, IRAK1BP1, JADE2, JPT1, KCNJ3, KPNA1, LDLRAD3, LMAN1, LRP1, LYRM1, METTL15, MFAP1, MICU3, MID1IP1, MSTO1, MTHFR, MTMR9, NTN3, NUDT4, NUMBL, PARM1, PDE8A, PGAM2, PHKA1, PITX2, PPIB, PPP2R5E, PRRX1, PRX, PSMG4, PYCR1, RAB3D, RBM25, REXO4, RPL22, RSU1, RTTN, RYK, SEM1, SH3GLB2, SINHCAF, SMARCAL1, SNIP1, SSBP2, SSH3, SYNC, TMEM106A, TMEM179, TRUB2, TSPAN14, TUBB, USP12, UXS1, VAMP1, VAMP4, WIPF2, XXYLT1, YKT6, ZDHHC2, ZDHHC20, ZFPL1, ZNF277, ZNF407, ZNF418, ZNF496, ZNF589
Column: jciinsight-9-161356-s009.pdf-11-POLK

Genes (105): ABHD15, ADAMTS6, AGA, API5, ARAP3, ASCC3, ATAT1, BEX2, BPHL, BRK1, BTBD10, BTBD2, C14orf132, CARF, CCDC90B, CELSR1, CLTC, CSGALNACT2, DBR1, DENND2C, DOP1B, EEF1AKMT1, EEPD1, EIF2AK2, EIF4G2, ERF, EXD2, GALK1, GPSM1, GRIP1, GSTA4, GTPBP10, HEATR1, HNRNPF, HNRNPU, HSP90AB1, HYAL2, IBA57, IDE, IFT52, JAK2, KANK1, KCNJ5, LPCAT1, LPIN2, LYNX1, MAN2A1, MAP3K5, MAPK6, MOB3A, MTHFD2L, NPNT, NTAN1, OTULIN, PACC1, PCDHB10, PDIA5, PGGHG, PLPP6, PSME4, PUS10, RAP2C, RCOR2, REEP1, RGS12, RNF215, RP2, RPIA, RPSA, SARM1, SBF1, SBF2, SCRN2, SGCB, SH3BGRL3, SH3GL2, SH3RF2, SH3YL1, SIMC1, SLC26A11, SLC30A3, SMARCB1, SMG9, SND1, SPATA18, STRN3, TBCB, TDP1, TMA16, TMSB10, TRAPPC4, TTC27, UBTD2, UNC5B, USP28, VLDLR, VPS37C, VPS41, WDR36, ZBTB26, ZBTB7B, ZDHHC24, ZNF281, ZNF518A, ZNF84
Column: jciinsight-9-161356-s009.pdf-12-AC139768_1

Genes (95): ABCC4, ACTL6A, ALDH6A1, ANXA7, ARL10, ASL, ATIC, AXIN1, BCL7A, BTBD9, CARNMT1, CDC42BPB, CENPX, CFAP410, CHMP6, CIRBP, DDX60, DIS3, DMAC2L, DUSP10, EIF4B, EPB41, ERMAP, F11R, FBXO33, GLIPR2, GUCY1A1, GULP1, IFIT5, IFT25, IFT38, IFT43, ING4, KCNH2, KIF21A, KPNA4, LIX1L, LRP12, MAP4K3, MEMO1, MRPL35, MTMR4, MYO9A, NBPF1, NBR1, NDUFAF8, NFYA, NQO1, NSUN2, NTHL1, PAWR, PHF20L1, PITPNM3, PKD2, PLCXD1, POLE3, PPIL4, PPP2R1A, PSMA4, PUM2, PYURF, RECQL, RRS1, RTF1, SLC20A2, SMIM8, SPATS2L, SPRING1, SRPK1, STIP1, SURF6, SWAP70, SYDE2, TGFBR3, THOC1, TMBIM4, TMEM101, TMEM200C, TMOD1, TMTC3, TMTC4, TPD52L2, TRIM52, TSN, TTC8, UBE2W, UBP1, VPS72, WDR44, WDR5, YIPF2, ZBTB12, ZDHHC13, ZFYVE21, ZNF664
Column: jciinsight-9-161356-s009.pdf-13-SMAD5

Genes (103): ADRB2, AKT3, ANGEL2, ANKRD33B, APPL2, ARL2BP, ARMH3, ARPC2, BBS5, C4A, CAPN1, CASP9, CASTOR2, CCDC9, CCM2, CEP290, CLCC1, COL6A2, COPS4, CPD, CRNKL1, CRYAB, CTNND1, CYBC1, DALRD3, DCTN5, EIF3L, ERN1, ERV3-1, FBXO45, FECH, FERRY3, FIP1L1, G6PD, GEM, GNA12, GNE, GRAMD1A, GSDME, GTPBP6, GVQW3, HCFC1R1, HDLBP, HEY1, IMMP2L, IMP4, KICS2, KIF2A, KMT5A, MAPKBP1, MLIP, MOB1B, MON1A, MRPS18B, MRPS33, NISCH, PALM, PHF13, PLD3, PPID, PRDX1, PRKAG2, PRR11, PTGES3, RABL2A, RAMAC, RBL1, RBMXL1, REC114, RNF11, RPL34, RPP40, RPS19, RTN2, SEC31A, SERPINB9, SETD7, SIRT1, SKIC3, SLBP, SLC1A5, SLC25A33, SMIM17, SNX10, SOS2, SRSF9, SSR1, STEAP3, STON1, STRADB, TBC1D14, TIGD1, TMEM131, TMEM219, TMEM39A, TMEM50B, TMF1, UBE2G1, UBXN7, WHR1, YWHAZ, ZBTB22, ZNF621
Column: jciinsight-9-161356-s009.pdf-14-LRRC57

Genes (103): AADAT, AGGF1, ALS2, ANKRD13D, APIP, BBS9, BCKDHB, BET1L, BRF2, C6orf62, CANT1, CAPN3, CLTCL1, COBLL1, CPT1C, CYFIP2, DKC1, DPH5, DUS2, EEF1A2, EML3, FAM228B, FBXL2, FBXW2, FHL2, GATM, GEMIN8, GPR137C, GPR161, GSDMB, GTF2H3, H2AC8, HHATL, IFNGR2, INAFM1, JAZF1, KBTBD3, L2HGDH, LDB1, MANF, MAPKAPK2, MRPL19, MTERF3, MYPOP, NOA1, NPDC1, NT5DC2, NUDT19, OTUB1, PCMT1, PITHD1, PLEKHH3, POLR3D, PPIE, PPP1CA, PSIP1, PSTPIP2, PTGR2, PTPN1, RAB26, RCN1, RFFL, RNPC3, RPL31, RPLP0, RPS4X, RPS8, RRP1B, SCML2, SCO1, SDF2L1, SLC12A2, SLC12A9, SLC50A1, SLC6A16, SMARCC2, SMIM10, SMO, SMYD5, SPAG16, SPHK2, SYPL1, TCFL5, TDRD7, TESC, THAP12, TM7SF2, TMED3, TMLHE, TOP6BL, TRMT2A, TTC32, TTLL7, TXN2, UBE3C, UBE4A, UTP18, ZBED4, ZFP14, ZNF354C, ZNF48, ZNF581, ZNF875
Column: jciinsight-9-161356-s009.pdf-15-ZNF841

Genes (101): ABCF2, ACP1, AFTPH, AKAP6, ALKBH7, ANKS6, AP5S1, ARFIP1, BBS2, BTBD1, C1orf53, CAMK1, CAPZB, CCT3, CDKL2, CHLSN, CNFN, CREBL2, CRIP1, DACT3, DAP, DHRS7, DHX37, DHX57, DIPK2A, DPM2, DTNBP1, EHBP1L1, EIF3E, EPHX2, EVI5, FAM133B, FHL3, FURIN, GBA1, GCFC2, GLE1, GLI4, GPR173, GPRASP2, HEMK2, HMGCLL1, ICAM4, INVS, KCNIP2, KDM3A, LIMD2, LXN, MARK4, MAST3, MBIP, MIA2, NAA80, NOC3L, NTN1, NUP210, ODF2, OSBPL3, P2RX4, PARN, PC, PECR, PGAP1, PI4KB, PIGB, PLEKHG2, PRCP, PRPF4, PTPRK, PWP1, PYCR3, RAB11A, RBM27, RBMS3, RELCH, RIC1, RNLS, RRN3, RTF2, RUSC2, S100A11, S100A4, SAMD1, SDE2, SDHAF4, SECISBP2, SEMA4F, SFMBT2, SFXN5, SH3RF1, SKIL, SLC25A16, SLC33A1, SLC37A3, SUOX, TMEM220, TRO, UBE2L3, VCAM1, ZBTB18, ZNF333
Column: jciinsight-9-161356-s009.pdf-16-FGF13

Genes (100): ACTR6, AIG1, ARHGEF25, ARID5B, ARLN, ARMCX5, ASB8, BNIP1, C1orf35, C6orf120, CALCOCO2, CCDC167, CCDC28B, CDK20, CDK9, CNPY4, CNTLN, CREM, CTSH, DCAF17, DDX49, DENND11, DYRK2, ENOPH1, ERI2, EVA1B, FBXL8, FKTN, FNBP1, FNDC4, GARRE1, GLS, GOLT1B, GORAB, GRK3, HEBP2, HMGCL, HPRT1, HSBP1L1, HYCC1, IER5, IFT70A, IMPDH1, KATNA1, KCTD15, KHK, LAMP1, MAGEH1, MESP1, MIXL1, MRPL16, MRPL28, MRPL37, MRPS23, MRTFB, MTARC1, NFKBIL1, NID2, NT5C, OXSM, PARD6B, PARS2, PDCD11, POLB, POLL, PPM1M, PTPN14, PXK, RABL3, RAD17, RFXANK, RPAP2, RPL13, RPL4, SEC61G, SIN3A, SLC25A23, SLC29A2, SLC45A4, SMG6, SMIM1, SNRPA, SNTB2, STOML1, SUMO1, TCEAL3, TDP2, TEAD2, TET2, TIMM29, TPGS1, UBE2E1, UBR1, UFC1, ZBTB45, ZFP82, ZNF141, ZNF251, ZNF626, ZNF677
Column: jciinsight-9-161356-s009.pdf-17-TBX2-AS1

Genes (94): AKAP17A, AKAP7, ANKRD12, ANKRD16, ANKRD34A, ARHGEF18, C12orf76, CCDC181, CEP170B, CFDP1, CLEC11A, CWC27, DDB2, DEPP1, DGKQ, DNAJC28, DOP1A, DYNC2H1, EID2B, ENPP1, ERG28, ERO1A, FGFBP3, FOXN3, GALNT7, GEMIN5, GOLGA5, GTF2F2, GTF2H5, H6PD, HDDC3, HDHD5, HECA, HRAS, HTR4, INPP5F, IQSEC2, KAT6B, KIDINS220, KLHL25, KRT19, LLGL1, LRRC27, MED21, METTL6, MOV10, NAT9, NKIRAS1, NRBP2, NUBPL, PAFAH1B3, PCIF1, PEX2, PHTF1, PIAS4, PLAG1, PPP1CB, PPP1R1A, PRDM15, PTK2B, PTPMT1, RAB34, REX1BD, RFNG, RPS27A, RSBN1, SACS, SEMA5B, SERTAD2, SESTD1, SLC25A15, SMAD1, SMYD3, SNX33, SPATA2L, SPTY2D1, SRSF3, TFB2M, TNFRSF21, TOR3A, TRAPPC13, TRIM17, TRIM45, TRMT112, TTC14, TULP3, UNC93B1, USP20, USP27X, ZBED8, ZFP62, ZNF239, ZNF83, ZNF879
Column: jciinsight-9-161356-s009.pdf-18-MRM1

Genes (92): ADGRD1, AQP11, ARFRP1, ARL2, ASB16, BABAM2, BRMS1, C19orf53, C2CD5, CAPS, CBLN3, CNTRL, COX18, CSPG4, DAG1, DHRS4, DNPH1, DPYSL2, DYRK4, EDEM3, EEF1A1, FUNDC2, HERPUD1, HR, HSPA1L, HTR1B, IGF2R, ILDR2, KRR1, MALSU1, MAP1S, MFSD8, MIEN1, MPLKIP, MSH3, MTAP, NADK2, NFXL1, NUDT6, OCIAD2, PCGF6, PIP4K2C, PM20D2, PPP1R3E, PRPF3, RAD9B, RBBP9, RCCD1, RHPN2, RILPL2, RIOK2, RND2, RNF6, ROM1, RPGRIP1L, RPL27A, RPS2, RPUSD2, SCRIB, SDK1, SFI1, SHANK3, SLC9A6, SNRNP40, SNRPB2, SNX27, SRR, STK26, SUFU, TBC1D23, TBK1, TK2, TLK1, TMEM68, TOR1A, TRIM8, TVP23B, UBXN8, VEGFC, VMA21, VPS29, WDR7, ZC3HAV1, ZFP2, ZKSCAN1, ZMAT2, ZNF263, ZNF326, ZNF517, ZNF549, ZNF783, ZNF800
Column: jciinsight-9-161356-s009.pdf-19-PHLPP2

Genes (93): ACACA, ADI1, AEBP2, ALAD, APTX, ARL16, ATF1, AVEN, B3GALT4, C14orf93, CAMSAP3, CDC42EP5, CDKN2D, CEP89, CIRSR, CNDP2, CSRNP3, CSTPP1, DHODH, DNAJA4, EXD3, FAM171B, FAT1, FBXL12, FIG4, GNG11, HGSNAT, HIC2, HOXB2, IDH1, IRF7, KCTD13, LAMTOR4, MPPED2, MSANTD3, MYDGF, MYL9, NCEH1, NMNAT3, NUDT16L1, OLA1, OPN3, PATJ, PCDHAC2, PGAP2, PIH1D1, PLCB3, POMK, PPIG, PPP1R9A, PRKD1, PTGES3L, PUS7L, QRSL1, RAB6B, RAC1, RAE1, RBFA, RERG, RNF220, RP9, RPL9, RPS18, RPS3, RSAD1, RUFY2, SEC22A, SEPSECS, SFT2D1, SHF, SLC30A4, SLC7A2, SMIM20, SPRYD3, TASP1, TIGD2, TMBIM1, TPMT, TRMT5, TSNAX, TUBG2, TXLNG, TYW1, VARS2, VMA22, WDR27, WDR46, WDR83, XKR6, YRDC, ZNF334, ZNF614, ZNF816
Column: jciinsight-9-161356-s009.pdf-20-DRD4

Genes (96): ABCC6, ADISSP, AGTPBP1, APOO, ARMC2, B3GALT6, B9D1, BBS7, BLOC1S2, BLVRA, BOK, CAAP1, CALM2, CCDC93, CDAN1, CENPH, CHMP4C, CIMAP3, CLIC1, CLPP, CMTM7, CMTR2, COIL, CTTNBP2NL, CYP2R1, D2HGDH, DCHS1, DCUN1D3, DMD, DYNC2LI1, ERMARD, FAM91A1, FBXO46, FBXO6, FKBP14, GLMP, GPATCH3, HAUS6, KAT6A, LRRC4, LSM7, MAD2L2, MCAT, MEGF9, MIB1, MRPS34, MYCBP2, MZF1, NAIF1, NINJ1, NIPSNAP3A, PIM2, PINX1, PNMT, POMT1, PSMD10, QSOX2, RAD54L2, RANGRF, RBM7, RNF111, RNF7, RPL12, RPL18, RPL37A, RPL7A, RPS6, SDK2, SGMS2, SLC16A10, SLC25A21, SLC35B1, SLC9D1, SORBS1, TAPT1, TCF20, THAP5, TMEM163, TMEM186, TNIP2, TOR2A, TST, TTLL1, UAP1, USP49, UTP23, WARS2, WASF1, WDR3, WHRN, YPEL1, ZCRB1, ZFPM1, ZNF512, ZNF711, ZNF839
Column: jciinsight-9-161356-s009.pdf-21-TRMT10C

Genes (91): ADPRS, APOBEC3F, ARB2A, BICRAL, C1QL1, C2orf76, CARD19, CCDC24, CD58, CDH8, CEBPA, CFAP36, CFAP70, COA8, CRYZ, CTU2, CYP20A1, DCAF13, DDAH2, DTD1, EBPL, EIF2A, ERRFI1, EXOC6, FITM1, FZD9, GPR135, KLHDC9, KYAT3, LRFN3, LRRC24, LRRC37B, LZTFL1, MAB21L2, MANEAL, MINPP1, MRM3, MTM1, MYO1E, NENF, NFKBIE, OST4, OTUD1, PAGR1, PCDHGB6, PDP2, PEX39, PHLDA3, PLEKHA8, POLI, PRR14L, RGS2, RNF180, SETMAR, SIRT7, SLC12A5, SLC60A2, SLC9A7, SMG1, SMIM29, SNRPD2, SUGCT, TADA1, TBC1D16, TBL2, TFB1M, TGDS, THAP1, TIRAP, TM2D3, TMEM121, TMEM158, TMEM18, TMEM62, TMEM70, TMOD3, TSPAN11, TSR3, TTC33, USE1, VPS4A, WIPF1, ZDHHC1, ZFC3H1, ZFYVE26, ZMYM1, ZNF174, ZNF226, ZNF300, ZNF510, ZSCAN20
Column: jciinsight-9-161356-s009.pdf-22-TAF4

Genes (86): ABRACL, ACCS, ACD, ACVR1, AGRN, AMN1, ANKRD49, ARHGAP31, BLOC1S3, BTD, C10orf88, C1GALT1C1, CCDC149, CEND1, COMMD7, CTU1, CTXN1, DGKA, DHRS4L2, DIPK1A, DLG5, DNASE2, DPM3, DRAP1, E2F5, FBXO16, FRG1, GPRC5B, GTF2H2, H2BC11, HSPB1, ICAM5, ISCU, KDM8, KIN, KLHL11, LMTK1, MAML3, MAMSTR, MAP3K6, MED10, MYL6B, MYO15B, N4BP2, NBPF11, NME7, PCDHB15, PFDN4, PFKFB4, PHLPP1, PKIB, POP4, PRIMPOL, QTRT2, RAB32, RAC3, RCAN3, RNF227, RNFT1, RPL13A, RPS14, SFXN2, SLC5A3, SPTLC1, SRM, STS, STX8, SUMO2, TBCCD1, TCP11L2, TESMIN, TIGD6, TIPIN, TMEM268, TRADD, TRIM21, TSHZ2, TXN, UTP25, VPS37D, ZNF14, ZNF32, ZNF354B, ZNF461, ZNF550, ZNF582
Column: jciinsight-9-161356-s009.pdf-23-MTERF1

Genes (85): ABCC10, ADRA2B, ARHGAP39, ARL13B, ATPSCKMT, B3GALT9, B3GNT8, BCDIN3D, BCL10, BFSP1, C1D, C9orf40, CDCA4, CEP41, CHCHD5, CIART, CRLS1, CTBS, DBNDD2, DGKE, DMTN, DUSP18, E2F8, EFNA4, ENDOD1, ERICH2, ETHE1, FAM131A, FAM89B, FARS2, FKBP5, FRAT1, GLB1L, GPR153, HACL1, HENMT1, HSD17B14, IER5L, IFNAR2, IZUMO4, KDELR3, LCN9, LENG8, LHPP, LRRC56, MAP3K15, MECR, MOCS3, MROH7, MT1X, MTRF1, NCCRP1, NR2F6, NUDT13, PABIR1, PCSK4, PFKL, POGLUT3, PTPRS, PTRH1, RHOG, RWDD3, SDSL, SFMBT1, SLC22A15, STXBP5, TBC1D19, TET1, TEX22, TIGD7, TMEM102, TRMT61B, TRRAP, TSNARE1, UBOX5, UFSP1, UQCC6, ZFHX4, ZNF287, ZNF337, ZNF416, ZNF718, ZNF789, ZNF862, ZSCAN23
Column: jciinsight-9-161356-s009.pdf-24-LINC01003

Genes (65): ADPRM, ALMS1, B3GNT7, BICC1, C8orf48, CCNQ, CEP112, CEP19, CHRNB1, COPZ2, DFFB, DNMT3B, DTX2, EGFL7, EMID1, EPCAM, FAM133A, FAM161B, FBXO4, GLUD2, GRTP1, H2AC12, HSCB, ISY1, LCA5, LEF1, LTC4S, MAIP1, MERTK, MISFA, MYO18A, NEK3, NLGN3, NOXA1, OLFML3, OSCP1, PLEC, PLK3, PRELID3A, PTPRF, RAB13, RAB29, RABIF, RIOX1, SLC6A13, SPEN, SPSB2, STX1A, TFAP4, THAP2, TMEM182, TOR4A, TRMT10B, TSPAN33, TSSK6, UNC5CL, VMAC, WWOX, XK, ZFP30, ZNF485, ZNF573, ZNF593, ZNF782, ZSWIM9
Column: jciinsight-9-161356-s009.pdf-25-CRYL1

Genes (102): ABAT, ACADM, ADIPOR1, ALDOC, ANAPC16, ANKRD1, ANP32B, APLP2, ARL6IP1, BICD2, C1orf198, C6orf89, CAP1, CCND2, CCT5, CDKN1B, CHRM2, CLINT1, CXCL12, CYB5R1, DACT1, DCBLD2, DGKI, DYSF, ECPAS, EFCAB14, EIF2S3, EIF4EBP2, EPN3, EXTL1, FBXO32, GATA4, GBE1, GNS, HDGF, HEG1, HNRNPA0, HNRNPA3, HYOU1, IGSF3, ISCA1, KPNA2, KRT18, LBH, LGI2, LRRC10, MASP1, NAPG, NDUFB3, NDUFB5, NNT, NOLC1, NPPB, NRP1, OSTM1, PAIP2, PDPN, PITPNA, PKIA, PLCL2, PRPS1, PRUNE1, PSAP, RAB18, RAI14, RB1, RCSD1, RMND5A, RTN3, SAR1A, SCD, SCUBE3, SDC2, SERINC3, SFXN1, SGPL1, SLC26A2, SLC35A4, SMC1A, SOD2, SPARC, SREBF2, SSPN, STAT3, STRIP2, SYNJ2BP, THBS1, TIMP3, TMCO1, TMEM59, TMEM64, TMEM71, TNIP1, TP53INP2, TSC22D3, VAPB, WASF2, WLS, WSB2, YWHAG, ZNF385A, ZNF629
Column: jciinsight-9-161356-s009.pdf-28-Gene_Name

Genes (107): AASS, ABHD2, ADAMTSL4, ANKRD6, AREL1, ARF4, ARHGEF6, ARK2N, ARL5A, ARSB, ATP1B1, BNIP3L, BPNT2, C22orf39, CAND1, CBX5, CCDC117, CCN1, CDH3, CDK14, CDK6, CDK8, CEMIP2, CGNL1, CIAPIN1, COG2, COLQ, CRKL, CSTF2T, CTPS2, CUL5, DENND1B, DENND2B, DPF3, DSG2, DUSP5, EFNA1, EFNB2, ELMOD2, ETF1, FAM53B, FRK, FTO, GNB1, GNG12, GOLGA1, GREB1, GTF2A2, HIPK1, HOPX, IGFBP3, IRAK1, IST1, KLHDC3, KLHL3, LPGAT1, LRRC2, MAST4, MATN2, MESD, MICAL2, MIDN, MTMR2, NDFIP1, NPC2, PBX3, PDLIM3, PFKFB2, PHACTR4, PLA2G12A, PPT1, PTPRJ, PXDN, RBM18, RBM38, RBMS1, RCAN1, RFX5, RGS3, RNGTT, RPRD1B, SHC2, SHLD2, SLC25A1, SLC25A3, SLC39A9, SLC5A1, SMARCA4, SPCS2, ST8SIA2, STAT5B, TERF2IP, TFG, TMC6, TOMM7, TP53BP2, TRAM1, TRIB2, TUB, UBE2E3, UHMK1, ULK3, VKORC1L1, XIRP2, XYLT2, ZBTB5, ZNF106
Column: jciinsight-9-161356-s009.pdf-29-MRPS7

Paper: PMC11143964 (part 1 of 2)
